Paper: PMC8359404
Source: Rummagene, which extracts columns of genes from supplementary tables. Genes are given as human symbols even where the study used another organism, and not in the table's order.

Column: EXD-30-1023-s005.docx-0-Gene
Caption: primers used in this study were obtained from Biolegio (Nijmegen, The Netherlands). See Table **S1**  Table S1. Primer sequences  Click here for additional data file
Genes (11): FLG, HRNR, IVL, KRT10, KRT14, KRT5, MKI67, RPLP0, TGM1, TGM3, TRIM29
